Paper: PMC6379401
Source: Rummagene, which extracts columns of genes from supplementary tables. Genes are given as human symbols even where the study used another organism, and not in the table's order.

Column: 41467_2019_8798_MOESM4_ESM.xlsx-Supp_Fig_3c-Unnamed_2
Caption: Source Data
Genes (4): ART1, ART3, ART4, ART5
